Gene lists read by software from the paper's tables and supplementary files (Rummagene). Names were converted to human gene symbols, whatever the organism studied; row order is not kept.

Genes (12): APOL1, CHST3, IFI44, IFIT3, LCN2, MX1, NCAPH2, S100A7, S100A8, SCO2, SERPINA3, STAT1
Column: 41598_2022_10652_MOESM2_ESM.xlsx-Supplementary_Table_S2-DE_Genes
Caption: the GTEx consortium paper9. The datasets involved in this research (summarized in Supplementary Table **S1**)  Supplementary Tables

Genes (142): ACO2, AFF1, AFF4, ALDH6A1, ANKRD17, ANKRD50, ANKS1A, AP3M1, ARHGEF12, ARID1A, ARID1B, ASAP2, ASH1L, ATF7, BICRAL, BRD2, BRD3, CAPZA1, CASZ1, CCDC97, CKAP5, CLASP1, CLEC2B, COMMD3, COPG1, CREB3L2, CREBBP, CTCF, CTNND1, CYP51A1, DCTN1, DDX6, DNAJC14, DNMBP, DYRK1A, ELAVL1, EP300, ERC1, EXOSC8, FAM120B, FAM193A, FBH1, FHIP1A, GANAB, GBF1, GLYR1, GNB4, GPATCH8, GRHL2, GSE1, GTF2I, HDLBP, HMGB1, HSPG2, IQGAP1, JAK1, KANK1, KANSL1, KAT6A, KDM4A, KHSRP, KIDINS220, KLHL20, KMT2E, KPNA6, LPAR5, LYPLAL1, MAML2, MAP4, MED13L, MICAL2, MITD1, MKLN1, MLLT1, MRPL32, MTPN, MYO10, NCOA1, NCOA6, NCOR1, NEO1, NFAT5, NFE2L1, NFYB, NFYC, NSMCE4A, NT5C2, OGDH, PBRM1, PCDHGC3, PDCD5, PHF2, PHLPP1, PIAS1, PRRC2A, R3HDM2, RAB5B, RAB8A, RAP2C, RBM23, RNF38, RNF43, RPRD2, RTCA, RTN4RL1, SCAMP4, SEC31A, SETD2, SGPP2, SIPA1L3, SLC6A9, SMAD1, SMARCA2, SMG7, SPG11, SUFU, TAF11, TASOR2, TCF20, TFAP2A, THRAP3, TIMCC, TM9SF4, TNPO3, TRAPPC6B, TRIM44, TSHZ1, TSPAN14, TTLL12, UBA5, UBE4A, UTRN, VGLL4, VHL, VPS29, WDTC1, XPA, ZBTB4, ZC3H13, ZDHHC20, ZDHHC5, ZMIZ1
Column: 41598_2022_10652_MOESM2_ESM.xlsx-Supplementary_Table_S3-MM_GS_and_BC_Values_for_lightgreen_Genes; 41598_2022_10652_MOESM2_ESM.xlsx-Supplementary_Table_S5-BC_Values_for_lightgreen_Genes_in_non-T2DM_and_T2DM_Network
Caption: the GTEx consortium paper9. The datasets involved in this research (summarized in Supplementary Table **S1**)  Supplementary Tables

Genes (191): ABCA2, ABHD17A, AKAP17A, ALS2CL, ANAPC2, ANKRD13D, ANKZF1, ARFGAP1, ARHGAP27, ARHGEF1, ARL6IP5, ATAD3B, ATG4B, ATP13A1, B3GAT3, BBS5, BRAT1, BRD9, C1orf159, C1orf35, CACNB1, CARD19, CC2D1A, CCNL2, CDC37, CFAP410, CHTF18, CLASRP, CLCN3, CMTR1, CNOT6L, CSNK1G2, CWC25, CXXC1, DCAF15, DDX39B, DEF6, DENND4B, DGKD, DIP2A, DIPK1B, DOCK6, DPP7, DUS1L, DVL3, DXO, ELMO3, EME2, ERCC3, EVA1B, EXOC3, FADS3, FAM193B, FAM229A, FBXL6, FBXL8, FHIP2B, FHOD1, FLYWCH1, GLI4, GRK2, GTF3C5, GTPBP3, HDAC7, HES4, IDUA, ILKAP, INAFM1, INO80B, INPP5E, INPPL1, ITIH4, KMT5C, LAMA5, LCAT, LDB1, LEMD2, LENG8, LIN7B, LMBR1L, LMBRD1, LMF2, LMNTD2, LRCH4, MAN1B1, MAN2C1, MAPK8IP3, MEF2B, METTL17, MICALL2, MOGS, MRPL55, MTA1, MXD3, MYL5, NARF, NAT9, NAXD, NCAPH2, NDOR1, NEURL4, NOXA1, NPEPL1, NPIPB5, NSMF, OGFR, OXLD1, P4HTM, PARVA, PICK1, PIDD1, PIGQ, PLCG1, PLEKHG5, POFUT2, POMT1, POU6F1, PPIL2, PPP1R12C, PPP1R35, PRKRIP1, PRR22, QTRT1, RABL6, RAD9A, RASSF7, RHBDF1, RHOT2, RUSF1, SDR39U1, SELENOO, SEPTIN11, SFSWAP, SHANK3, SIN3B, SLC22A17, SLC25A28, SLC25A42, SLC2A4RG, SLC8B1, SMG5, SNAPC4, SPG7, SPPL2B, SPSB3, SRRT, SS18L1, STAG2, STARD3, STX4, SUN1, TAF1C, TELO2, TEPSIN, TJAP1, TMEM175, TMEM184A, TMEM259, TMEM86B, TNK2, TOP3B, TRABD, TRAPPC14, TRIM41, TRIM7, TRMT2A, TRPM4, TSC2, TSEN54, TSSK3, TUBG2, TYK2, U2AF1L4, UCKL1, ULK3, UNC119, USF1, USP20, UVSSA, VPS28, VPS9D1, WDR90, WDR91, WRAP73, YJU2B, ZBTB17, ZFYVE27, ZMIZ2, ZNF276, ZNF335, ZNF513
Column: 41598_2022_10652_MOESM2_ESM.xlsx-Supplementary_Table_S4-MM_GS_and_BC_Values_for_magenta_Genes; 41598_2022_10652_MOESM2_ESM.xlsx-Supplementary_Table_S6-BC_Values_for_magenta_Genes_in_non-T2DM_and_T2DM_Network
Caption: the GTEx consortium paper9. The datasets involved in this research (summarized in Supplementary Table **S1**)  Supplementary Tables

Genes (20): ANAPC2, ARFGAP1, ARID1A, C1orf159, CREBBP, EP300, FAM193B, MAPK8IP3, NCOA6, RAB5B, RAB8A, RHOT2, RPRD2, SELENOO, SPPL2B, TAF1C, TM9SF4, TMEM259, TNPO3, ZC3H13
Column: 41598_2022_Article_10652.nxml--Gene_ID
Caption: The lightgreen module included **1**  Top 10 genes in lightgreen and magenta modulesTop 10 genes in lightgreen moduleNCOA6EP300RAB5BRPRD2TNPO3ARID1ATM9SF4CREBBPZC3H13RAB8ATop 10 genes in magenta moduleRHOT2ARFGAP1ANAPC2MAPK8IP3TMEM259TAF1CFAM193BSPPL2BC1orf159SELO

Paper: PMC9046425
